Paper: PMC2654186
Source: Rummagene, which extracts columns of genes from supplementary tables. Genes are given as human symbols even where the study used another organism, and not in the table's order.

Column: v1.xml-Table_1-HIGHER_EXPRESSION
Genes (37): EGF CDH5 ANGPTL3 TGFB1 FGF2 FGFR3 COL18A1 CXCL8 PDGFA TIMP1 CCL11 PGF SERPINF1 THBS1 NOTCH4 ITGAV TIMP2 PDGFB ID1 LAMA5 SPHK1 NRP1 ANGPTL4 VEGFC EFNB2 FGF1 ANPEP IL1B EFNA2 ENG NRP2 EFNA1 VEGFA EPHB4 TGFBR1 EFNA3 AKT1

Column: v1.xml-Table_1-HIGHER_EXPRESSION_1
Genes (29): FGF1 TGFBR1 PDGFA EREG MMP2 VEGFC TNFAIP2 VEGFA EPHB4 NRP1 PLXDC1 IL10 PDGFB CXCL1 IL1B IL6 EFNA3 ITGB3 HIF1A IL12A PLG EFNA2 CSF3 AKT1 SPHK1 TGFA PLAU CXCL8 FGF2

Column: v1.xml-Table_1-HIGHER_EXPRESSION_2
Genes (14): STAB1 NOTCH4 VEGFD PLG VCL TGFB2 ANGPTL4 PECAM1 PTGS1 PLAU THBS2 HPSE CNMD MDK

Column: v1.xml-Table_1-SIMILAR_EXPRESSION
Genes (34): HGF CXCL5 NRP1 FLT1 FGF1 HIF1A CSF3 PLXDC1 IL1B EREG AKT1 CCL11 ANGPTL4 CXCL10 IFNB1 TNFAIP2 CXCL1 TGFA IL10 PLAU ITGB3 PLG EFNA2 VEGFA TGFB2 CNMD CCL2 LEP MMP2 FGF2 PDGFB ID3 THBS2 IL6

Column: v1.xml-Table_1-Unnamed_4
Genes (28): CXCL5 HPSE JAG1 MDK CNMD VEGFD EFNA1 KDR ANGPT2 COL18A1 TIMP2 CDH5 LAMA5 TGFB1 PGF THBS2 NOTCH4 FGFR3 STAB1 THBS1 IGF1 SERPINF1 EPHB4 PECAM1 PTGS1 ANGPTL4 EFNB2 ANGPTL3

Column: v1.xml-Table_1-Unnamed_5
Genes (40): NOTCH4 IFNA1 PGF PLG EPHB4 PDGFA HPSE ANGPTL4 ID1 EGF JAG1 TGFBR1 NRP2 FGFR3 EFNB2 NRP1 ENG EFNA1 LAMA5 KDR ITGAV ANGPT2 CXCL9 TEK CCL11 COL18A1 EFNA3 TIMP1 PTGS1 TIE1 TGFB1 TIMP2 STAB1 PF4 SERPINF1 ANGPTL3 THBS1 CDH5 PECAM1 ANPEP

Column: v1.xml-Table_1-Unnamed_6
Genes (21): PLAU ITGB3 MMP2 IL6 HIF1A AKT1 TGFA CSF3 ENG JAG1 KDR ANGPT2 TNFAIP2 PLG EFNA1 CXCL1 PLXDC1 TIMP1 ANPEP LAMA5 TIE1

Column: v1.xml-Table_1-Unnamed_7
Genes (15): TIE1 TIMP1 MMP2 ID1 ENG EFNB2 ANPEP ITGAV TGFB2 EGF EFNA3 CCL11 VEGFB NRP2 NOTCH4

Column: v1.xml-Table_1-Unnamed_8
Genes (13): AKT1 TIMP1 SPHK1 MMP2 CXCL8 VEGFB EFNA3 VEGFD MDK THBS2 ENG VEGFC ANPEP

Column: v1.xml-Table_1-Unnamed_9
Genes (5): VEGFB ENG ANPEP MMP2 TIMP1
